Paper: PMC10570683
Source: Rummagene, which extracts columns of genes from supplementary tables. Genes are given as human symbols even where the study used another organism, and not in the table's order.

Column: ccr-23-0538_supplementary_table_s3_suppts3.xlsx-Sheet1-Supplemental_Table_3_List_of_differentially_expressed_genes_associated_with_EMK_INT_and_IMP_profile; ccr-23-0538_supplementary_table_s3_suppts3.xlsx-Sheet1-Unnamed_1
Caption: List of differentially expressed genes associated with EMK, INT and IMP profile  Click here for additional data file
Genes (154): ABHD14B, ACADM, ADGRA2, ADGRB1, ANK1, ANKRD13A, APOE, APP, ARIH1, ARMH4, ASGR2, AVP, BMI1, C14orf93, CASP3, CASP8, CAST, CCDC112, CCNA1, CDC14B, CDC42BPA, CEACAM6, CHD1L, CLIP3, CMBL, CNRIP1, CREB5, CSF1, CSF2RB, CSNK1A1, CSPG4, DDX46, DELE1, DERL3, DHRS9, DLG1, DLGAP3, DNAJC3, DYM, EIF3M, ELOVL6, EPCAM, EPHB3, FHL2, FLOT2, FZD3, GABRE, GALNT10, GATA1, GATD1, GEMIN5, GGT1, GOLM2, GPATCH11, HDAC3, HEATR5B, HLTF, HMGXB3, HNRNPA1, HSPA4, HSPA9, ICAM4, IFT46, IFT57, IMPDH2, IMPG2, INPPL1, IRF2BP2, ISOC1, KCNH2, KTN1, LARS1, LCMT1, LDB1, LSR, MACIR, MAP3K20, MAP3K7, MDN1, MFAP2, MRPS25, MRPS27, MRRF, MYH10, MYOZ3, NET1, NFIA, NOB1, NPM1, NPTX2, NRXN2, OAF, OLFML2A, PARP2, PCF11, PDS5A, PLIN2, POLR1E, PPIL6, PPP1R14A, PPP2CA, PPP2R5A, PPP6R3, PRELID2, PRKD2, PRLR, PRRC1, PTPRM, RAP1GDS1, RBBP6, RBM22, RDX, RHOBTB3, RHOU, RNASE6, RPL10A, RPL3, RPL7A, RPSA, S100A16, SHKBP1, SIMC1, SLC26A2, SLC35A3, SLC35A4, SLC36A1, SMIM10, SPAG6, SPMIP4, SQLE, SRA1, SRFBP1, TCOF1, TFR2, THG1L, TMCO6, TMEM25, TNFRSF10D, TPM3, TPP2, TRIB2, TST, TUBB6, USP43, VPS8, VSTM1, YIPF5, ZFP82, ZNF544, ZNF572, ZNF578, ZNF619, ZNF655, ZNF91
